Paper: PMC9464936
Source: Rummagene, which extracts columns of genes from supplementary tables. Genes are given as human symbols even where the study used another organism, and not in the table's order.

Column: fcell-10-986319.nxml--Target
Caption: progress on the development of small molecules that target specific PRC1 and PRC2 subunits (**Table 1**)  PRC1 and PRC2 complex targeting compounds. Table detailing the published small molecule compounds that target PRC1 or PRC2 complex members and the mechanism of their targeting activityPRC2EZH2EZH1/2EEDPRC1RING1BPCGF4 (BMI1)CBX4/7CBX7CBX8
Genes (5): EED, CBX7, CBX8, RNF2, EZH2
